Source: Rummagene, which extracts columns of genes from supplementary tables. Genes are given as human symbols even where the study used another organism, and not in the table's order.

Genes (18): MSN C3 PCSK6 CX3CL1 FCGR2B VAT1 LITAF GHITM SPP1 ANXA3 LAPTM5 C4A GSTA1 MPEG1 MT1F COL3A1 MGST1 CLU
Column: 12931_2014_Article_94.nxml--Unnamed_1
Caption: gene expression in the small airway epithelium, we analyzed expression levels of a common 7**3**  Aging genes differentially expressed in the small airway epithelium of healthy smokers vs healthy nonsmokers 1SPP1LAPTM5ANXA3MPEG1MGST1MSNCLUCOL3A1FCGR2BGSTA1LITAFGHITMVAT1MT1FPCSK6C4ACX3CL1C3

Paper: PMC4189169
